Paper: PMC6629072
Gene lists read by software from the paper's tables and supplementary files (Rummagene). Names were converted to human gene symbols, whatever the organism studied; row order is not kept.

Column: pone.0218574.s008.docx-0-mRNAs
Caption: S7 Table. Negative correlations between the validated miRNAs and genes were analyzed (Fig 7, **S8 Table**)  Putative negative miRNA-mRNA pairs validated by qRT-PCR.(DOCX)  Click here for additional data file
Genes (9): BMAL1, CNDP1, CSTB, EPHX1, GNG7, GPNMB, GSTM1, IRF2BP1, PPP1R1A

Column: pone.0218574.s007.docx-0-miRNA_miRNA
Caption: RT-qPCR results that were in accordance with the sequencing results (Fig 6A and 6B, **S7 Table**)  qRT-PCR validation of selected DE miRNAs and mRNAs.(DOCX)  Click here for additional data file
Genes (12): BMAL1, CNDP1, CSTB, EPHX1, GNG7, GPNMB, GSTM1, IRF2BP1, LRRCC1, PPP1R1A, PPP1R1B, SLC16A1
